Paper: PMC9556925
Source: Rummagene, which extracts columns of genes from supplementary tables. Genes are given as human symbols even where the study used another organism, and not in the table's order.

Column: mmc2.xlsx-FB-IRS1_BioID_BFDR-Gene_Symbol
Caption: similar conditions, proximity interactions emerged with 40 unique human proteins for IRS1-BirA∗-Flag ((1% FDR), **Data S1**  Data S1. Proximity interactions for IRS1-BirA∗-Flag compared to control data from Flag-BirA∗ performed under similar conditions
Genes (41): MAPK9, WDR26, IRS1, DCAF7, CEP192, DYRK1B, CSTF1, PDZD11, VPS26B, PIK3R2, YWHAZ, CDK4, CSNK1E, AP3M2, FAM193A, CASK, CDKN2A, NDUFS7, MAPK1, KIRREL1, DYRK1A, RIMOC1, UBR2, CHEK1, PPP2R2A, KLHL15, QNG1, POLDIP2, VPS26A, GET4, VPS35, AHCYL1, TRAF7, MARK3, YWHAQ, FLAD1, SORBS3, AP3M1, YWHAE, DYNLRB1, RPTOR
